Gene lists read by software from the paper's tables and supplementary files (Rummagene). Names were converted to human gene symbols, whatever the organism studied; row order is not kept.

Genes (533): ABCC8 ACADL ADA ADAM8 ADAMTS2 ADCY2 ADCY5 ADCY8 ADCYAP1R1 ADORA2B ADRA1A ADRB1 ADRB2 AGT AKR1B10 AKT3 ALDH3B2 ANLN ANXA8 AQP4 ARG1 ARHGAP11A ARHGAP36 ASF1B ASPM ATCAY ATP1A2 ATP1B2 AURKA AURKB B3GAT1 BAK1 BCAN BDKRB1 BDKRB2 BEX1 BIRC5 BRINP3 BST2 BUB1 BUB1B C4BPA CACNA1D CALML5 CAMK2A CAMK2B CASP14 CASP3 CASP8 CAV1 CBLC CCK CCKBR CCL13 CCL19 CCL2 CCL20 CCL21 CCL5 CCNA2 CCNB1 CCNB2 CCND1 CCNE1 CCNE2 CCR7 CD28 CD36 CD55 CD80 CDC20 CDC25C CDC45 CDC6 CDCA2 CDCA3 CDCA5 CDCA8 CDH10 CDH2 CDH22 CDK1 CDK2 CDKN3 CEACAM1 CEACAM5 CEACAM6 CEACAM7 CEBPB CENPA CENPE CENPF CENPI CENPK CENPM CEP55 CHD5 CHGA CHGB CHRM1 CHRNA2 CKAP2L CKS1B CLDN10 CNR1 CNTN3 CNTN4 COL10A1 COL11A1 COL12A1 COL15A1 COL1A1 COL1A2 COL20A1 COL23A1 COL26A1 COL3A1 COL4A1 COL4A3 COL4A4 COL5A1 COL5A2 COL5A3 COL6A2 COL6A3 COL6A6 COL9A1 COLGALT2 CPNE4 CRHR1 CRYBG2 CSTA CTHRC1 CTNND2 CX3CR1 CXCL1 CXCL10 CXCL11 CXCL13 CXCL9 CYSLTR2 DCN DEPDC1 DIRAS2 DLG2 DLG4 DLGAP5 DMRTC1B DNER DPP6 DSC3 DSG1 DSG2 DSG3 DSP DTL E2F1 E2F2 E2F8 ECRG4 ECT2 EDN3 EGFL6 EIF2AK2 ELAVL3 ELFN2 EPCIP ERCC6L ESPL1 EXO1 F2RL2 FADD FAM107A FAM181B FANCI FAP FASLG FCGR2B FCGR3A FCGR3B FGA FGB FGG FMN2 FN1 FOXA1 FOXM1 FOXP3 FPR3 FRK FST FXYD3 GABBR2 GABRB3 GAL3ST3 GALNT9 GALR1 GAP43 GATA3 GFAP GGH GJB2 GLI3 GNAQ GNG3 GNG7 GPC3 GPC5 GPM6A GPR17 GPR37L1 GPR68 GPX2 GREM1 GRIA1 GRIA2 GRIK5 GRIN1 GRIN2A GRIN2C GRM3 GRM5 GTSE1 HASPIN HBB HCAR2 HCAR3 HHATL HJURP HLA-B HLA-C HLA-DOB HLA-DQA1 HLA-DQA2 HLA-DQB1 HLA-DRA HLA-DRB1 HLA-DRB5 HLA-F HMGA2 HMMR HOXC13 HRH3 ICAM1 IFNG IGF2 IGFBP3 IGSF1 IL10 IL12B IL1A IL1B IL1RN IL23A IL2RA IL2RB IL2RG IL6 IRF1 IRF6 IRF7 ITGA2 ITGA5 ITGB1 ITGB5 ITPR1 IVL KCNAB1 KCNJ16 KCNK3 KCNQ2 KCTD8 KDELR3 KIF11 KIF14 KIF15 KIF18A KIF18B KIF1A KIF20A KIF23 KIF2C KIF4A KIF4B KIF5A KIFC1 KLK2 KLK3 KNDC1 KNL1 KRT1 KRT13 KRT14 KRT15 KRT16 KRT17 KRT18 KRT19 KRT23 KRT4 KRT5 KRT6A KRT6B KRT6C KRT75 KRT8 KRT80 LAD1 LAMA3 LAMB3 LAMC2 LEP LGALS9 LGI3 LHFPL4 LIX1 LMO3 LONRF2 LRG1 LRRC15 LUM LY6D LY6K LYPD3 LYPD6B MAG MAPK13 MAPK4 MCM10 MELK MFAP5 MGAT4C MIF MKI67 MLC1 MMP1 MMP11 MMP12 MMP13 MMP14 MMP2 MMP3 MMP9 MOCOS MT3 MTFR2 MUC1 MUC16 MUC5B MUCL1 MYBL2 MYC MYD88 MYEOV NAP1L2 NCAM1 NCAN NCAPG NCAPH NDC80 NECTIN4 NEFL NEK2 NKAIN4 NLGN1 NME5 NOD2 NOL4 NOTUM NOVA1 NPY NRAS NRCAM NRSN1 NRXN1 NRXN2 NTNG1 NTNG2 NTRK2 NTRK3 NTSR2 NUF2 NUSAP1 OAS1 OAS2 OAS3 OASL OGDHL OIP5 OLIG1 OLIG2 OPCML OPRK1 ORC1 P2RY12 P2RY2 P4HA2 PBK PCDH10 PCDH8 PCLAF PCOLCE PCP4 PCSK1N PCSK2 PCSK9 PDE8B PDGFRB PEBP4 PHF21B PHYHIPL PI3 PIK3R3 PITX1 PITX2 PKP2 PKP3 PLAU PLAUR PLCB1 PLCB4 PLK1 PLK4 PLP1 PMP2 POF1B POLE2 POLQ POSTN POU3F3 PPARG PPP3CA PRC1 PRKACB PRKCA PROK1 PTHLH PTK2B PTPN22 PTPRN2 PTTG1 PYCARD RACGAP1 RAD51 RAD54L RFX4 RHOD RHOV RIC3 RRM2 S100A14 S100A7 S100A9 S100P SAA1 SACK1A SALL1 SALL3 SCG3 SCRG1 SDC1 SDR16C5 SERPINB5 SERPINE1 SFN SFRP2 SGO1 SH3GL2 SHCBP1 SKA1 SKA3 SLAIN1 SLC4A4 SLC6A13 SLIT1 SLITRK5 SLITRK6 SNAP25 SNAP91 SOX8 SPAG5 SPC24 SPC25 SPOCK3 SPRR1A SPRR1B SPRR2A SPRR2D SPRR2E SPRR2F SPRR3 SST SSTR1 STAT1 STC2 STK33 STXBP5L SYT4 TAC1 TACC3 TAGLN3 TCEAL2 TCERG1L TCN1 TENM1 TG THBS1 TMEFF2 TMEM59L TNF TNFAIP3 TNFRSF10A TNFRSF1A TNFSF10 TNNT1 TOP2A TP63 TPX2 TRIP13 TROAP TSHR TTK UBE2C UNC5D UNC80 VIPR2 WNT3A WNT4 XBP1 XCL1 ZBTB16 ZC3H12A ZWINT
Column: CTM2-11-e330-s001.docx-2-Gene
Caption: SuppMat1  Click here for additional data file

Genes (42): ALDH3B2 BST2 CALML5 CAMK2B CCL19 CCL21 CCR7 CENPA CKS1B DPP6 FCGR3A FOXM1 GFAP GGH GNG3 GPM6A GPX2 GRIA1 GRIA2 GTSE1 HASPIN IL12B IVL KRT13 KRT14 KRT18 KRT4 LONRF2 LY6D MMP1 MMP14 NECTIN4 NME5 NRCAM NTNG2 OPCML P2RY12 PCSK2 PTPRN2 SERPINB5 TACC3 XCL1
Column: CTM2-11-e330-s001.docx-3-Gene
Caption: SuppMat1  Click here for additional data file

Genes (35): ANLN APOL1 CCL13 CCL20 CCNE1 CDC6 CDCA8 CDH1 CDH10 COL23A1 ESPL1 FANCI GATA3 GPC5 GPR37L1 GRIN1 GRM5 ICAM1 IL23A KIF18B KIFC1 KRT5 KRT6A KRT6C MMP9 MYBL2 ORC1 PTTG1 S100A9 SACK1A SFRP2 SPAG5 STAT2 SYT9 TNFAIP3
Column: CTM2-11-e330-s001.docx-4-Gene
Caption: SuppMat1  Click here for additional data file

Paper: PMC7888544
